Source: Rummagene, which extracts columns of genes from supplementary tables. Genes are given as human symbols even where the study used another organism, and not in the table's order.

Genes (10): PLAC8 C4A C6 C5 C12orf57 BBS9 C7 C9 C2 SUPT20H
Column: SC-015-D4SC07028C-s001.pdf-1-C1

Genes (9): SUPT20H C6 PLAC8 C7 C9 C12orf57 C5 C4A C3
Column: SC-015-D4SC07028C-s001.pdf-2-Tet-COF

Genes (9): C9 C2 C4A C6 C7 C3 SUPT20H C5 C12orf57
Column: SC-015-D4SC07028C-s001.pdf-3-Unnamed_0

Paper: PMC11575607
